Paper: PMC6057993
Gene lists read by software from the paper's tables and supplementary files (Rummagene). Names were converted to human gene symbols, whatever the organism studied; row order is not kept.

Column: 41431_2018_126_MOESM4_ESM.xlsx-Foglio1-Gene
Caption: system, as well as in auditory neurons. Detailed information is provided in Supplementary Table **4**  Supplementary_Table_4
Genes (20): KCNH7, ATP8A2, KIAA1217, SNX29, GALNT17, DGKI, GRIK2, SH3RF3, WWOX, SLC8A1, DLG2, CSMD1, PDE4D, TIAM1, MYO1D, NRG1, FGF14, SDK1, PTPRD, SEMA6D

Column: 41431_2018_126_MOESM3_ESM.xls-Sheet1-Unnamed_2
Caption: great consistency, with data following the diagonal line almost perfectly (regression line coefficient = 0.99**3**)  Supplementary_Table_3
Genes (333): SNTG1, ARHGEF26, EMCN, LDLRAD4, MYZAP, TIAM1, CDC42SE2, PDE1A, IFT122, WDR70, CDH3, NBAS, BMPR1B, MMP16, ROR2, XXYLT1, FREM1, COL28A1, ITPR2, MAP2K5, MYLK, ANKS1B, WWOX, TMEM117, PRKN, ZNF473, HS6ST3, KCNT2, ZNF804A, NALF1, FRAS1, FAP, ANKRD27, SCHIP1, SLC24A2, USP12, UNC80, DIS3L2, USH2A, PRKG1, FSTL5, CAGE1, TSGA10, FCHSD2, NXPH1, ANO2, RAP1GDS1, SCO1, MPP7, TPST1, KALRN, LUZP2, DAB1, HDAC4, RAB22A, KIF1B, ELF1, CEP89, SYNPR, FXR1, ZFYVE9, SUMF1, SLC25A13, GTF2A1L, SRPK2, BASP1, YEATS2, TSHR, FYTTD1, SDK1, RNF144B, KYAT3, CHL1, TPRG1, JAKMIP1, ENOX1, ACAD9, TPT1, KLF13, LRCH3, M1AP, COLEC10, HTR4, SLC12A6, EFCAB13, GPR158, TRIM24, TRIM71, NAAA, PCNX2, SORCS2, MAGI1, HCN1, OTUD7A, GPC6, VPS13B, ERO1B, EIF2B3, LBH, STON1, ETV6, STEAP2, TBXT, QSOX1, IMMP2L, PTPRQ, CACNA1B, SYTL2, ANKRD28, SLC24A3, ZNF33B, LAMA3, CREB3L2, ACOT11, STK3, MMP26, PC, DNAH14, KIAA1217, NREP, CABLES1, ADAMTS9, RASGEF1B, TAF3, HSD17B4, ZNF236, RPS10, SLX9, PHACTR2, VAV2, BACH2, NCK2, IGF1, RGS7, MGAT4C, TBC1D5, PDE1C, FAT3, MARCHF1, LHCGR, GRIK4, RUNX1, DLGAP4, SYT14, MYO5B, PABPC1, OSBPL9, EML1, NUDT3, PUM1, LIMS1, SORCS1, L3MBTL4, SRBD1, UBE4B, EFCAB3, CDH8, ADARB2, LMO7, POLR2M, TANC1, ARHGAP24, KCNK10, DGKI, TGM4, SLCO1B3, SERINC5, STK32B, MTMR7, FMN2, TENM2, SPAG16, RAD51B, MTUS1, KLHL1, BBS9, NELL2, GPC5, LRRTM4, MUC19, STAMBPL1, ANTXR1, EP400, ZNF277, TNKS, PCDH9, VRK3, JMJD1C, CDH13, ADK, RIMS1, UPP2, CACNB2, MEF2C, DLGAP2, RAB3B, IL16, RUBCN, GRIN2B, IFIH1, NEK10, CNTN4, FOXP2, ATP13A4, USP24, HBE1, RAPH1, NFIA, GRID2, SOX2, MAST4, RBMS1, NRG4, DST, FARS2, SLC35F4, ZFYVE26, PLXNA4, OXR1, RUFY3, PCNX1, ARHGAP17, DPYD, FOCAD, CDYL2, AK5, SDK2, SHANK2, GRIN2A, DNM3, PKN2, DENND1A, ACAP2, DDAH1, VPS13A, ARMC9, ARSB, THSD7B, HPSE2, OSBPL6, CAPN3, SNX29, ZNF544, CHSY3, CAMK4, MYO3B, RGS9, NIBAN1, MRTFA, AHRR, C1orf21, RYR2, CNTNAP4, RSRC1, SORCS3, PLXND1, NCALD, ZNF716, TENM4, LRPPRC, CACNA1C, NPHP4, RFLNA, WNK2, EPB41L4A, PDE10A, SLC35D4, ADAMTS20, NRDC, PTPRT, CELF2, NTRK2, NOL10, FAM168A, AAK1, JUP, COL21A1, UTRN, VWA8, ASTN2, EYA4, MYOM1, DLGAP1, EDEM3, CCDC148, CAMKMT, CDH9, SVIL, GPR137B, CADM1, BAZ2B, BNC2, DLG2, ARID4B, SGCZ, STON2, GALK2, TDRD12, CHSY1, TNRC6B, ITGA9, HMCN1, SMYD3, MALRD1, PRKAR1B, B3GAT2, AGBL1, NAALADL2, ATXN10, THSD4, NFASC, VEPH1, NRXN1, EPB41L3, SSBP2, VPS53, POU2F1, ATRNL1, KCNIP4, PRICKLE2, ZNF670, RFX3, RANBP17, JAZF1, TTC17, RPS10-NUDT3, PDCD6, MACF1, PLA2G4E, MBP, DIP2C, TMEM132C, ANXA4

Column: 41431_2018_126_MOESM3_ESM.xls-Sheet1-Unnamed_5
Caption: great consistency, with data following the diagonal line almost perfectly (regression line coefficient = 0.99**3**)  Supplementary_Table_3
Genes (327): PPIP5K2, GAS7, SMC6, EIF2B5, CCNT2, CFAP91, ARHGAP20, LRRK2, KIF13A, RFX2, MYO18B, ESR2, CACNA2D3, NECTIN3, PATJ, PHACTR1, PRKCA, BANK1, LRRC4C, ENTREP2, DNAH7, BTBD7, NAV2, SWAP70, DIP2B, PDE3A, RABGAP1L, CTDSPL2, PPP3CB, RB1, RAPGEF5, TYW1B, SH3RF3, UBA6, P4HA1, FPGT, PIGK, SIK3, TSPAN9, TMPRSS11F, PIK3CA, ATM, WDR75, FBLN2, CELF4, CHRM3, MYO1D, BDNF, DTD1, LMF1, PTPRD, GALNTL6, CSMD2, INTS6, AMOTL1, CDH4, GNG12, GOLM2, SLCO6A1, IL34, ARFIP1, WWP2, ZPBP, PKHD1, DCDC1, ERC1, EYA3, VPS35L, TMEM132B, FBXW8, TRPS1, GRM5, EEF1E1, SEMA3A, NADK2, MRPS22, PTPRJ, ACSS3, MITF, ARHGEF18, NCOA1, ITGBL1, TASP1, SLC39A12, PAWR, CLTCL1, MICAL2, CACHD1, ZEB1, MCTP1, POT1, OC90, DCC, NOX5, RTN1, CELF1, VPS41, PDSS2, FNBP4, RIMS2, GLCCI1, TSNARE1, LRBA, ARHGAP15, CDH23, ADAMTSL1, FAR2, TWIST1, FCRL5, SINHCAF, ABLIM2, FLNB, CDH18, DPP10, COMMD10, MGRN1, COX7B2, NPSR1, BLK, GRIA4, CHCHD6, GRM7, VWC2, BLOC1S5, TMCO4, LRRC9, PPP3CA, DENND5B, SNTG2, MAD1L1, PLD1, GPR141, ACBD5, CNTN6, RAB2A, VAV3, DTWD2, DPH6, FAM120B, DNER, PPP1R3A, LDLRAD3, TMTC2, EXOC6, EPHB1, ZFHX4, ZNRF3, TTBK2, CLSTN2, INPP4B, INSR, ULK4, VOPP1, MORC3, PTH2R, MCU, MGAT5, NELL1, GLRB, FGF12, IGSF21, USP37, NUMB, PTPRM, ATL2, DENND2A, GRID1, ZNF385D, RBFOX1, MICU1, UBE2D3, SHTN1, MAPKAP1, NRG3, MAGI2, GNG4, MYO6, SPIN1, DPYSL2, AUTS2, WDR72, SP4, DISC1, LRP1B, NEGR1, POMP, MYO16, DCLK2, CA10, TBC1D4, PAPPA2, ATP8A2, BIRC6, ATP11A, CRIM1, SH3D19, ADAM12, SLC22A15, CBFA2T3, CDKN2B, NRG1, BANP, KIF20B, GABBR2, PPFIA2, TYR, CENPE, AGBL2, NALCN, SLC35F1, HECW1, ASIC2, ARHGAP11B, KCNH7, ACBD6, ANO3, CPVL, MANBA, ITPR1, ANXA7, CEP128, CCDC88A, KDM5A, SLC25A21, SPIDR, UBR3, UBR1, ADAMTS19, BTNL2, AFG2A, OPCML, PAM, TPK1, SGCD, UBAC2, LAMA2, PPP1R9A, ASAP1, BTBD9, GABRG1, EPS15, GNA12, RPA3, GALNT17, ERBB4, TXNDC5, NR2F2, BMP2K, RIMKLB, B4GALNT3, DPYS, SLC9D1, LSAMP, RAI14, DYSF, CWC27, SPAG6, CSMD1, ATR, GALNT2, CCDC102B, EXOC4, SOX6, DAAM1, DKK2, DGKB, NEK11, KRABD1, PTPRG, NRXN3, UNC13C, FEZ2, PDE11A, TNNI3K, SCN1A, FOXP1, GALC, CADM2, HLA-DQB1, KYNU, NIFK, SLC8A1, KCNE1, ACYP2, XPO4, DDX10, MCC, RARB, SEPTIN9, UNC79, PTPRA, PCNT, KCNS3, STX18, PDE4D, PRELID2, RAB28, FOXN3, MAN1C1, OR11A1, DIO2, GRIK2, COL25A1, CTNND2, EYS, SCTR, KCNE4, FGF14, IQSEC3, HAVCR2, SSH1, GNG2, SEMA6D, NRIP1, HSD17B2, CCDC91, FGGY, RCAN1, CERS6, FLG, LMCD1, FUT8, USP54, ATRN, CPEB1, SH3PXD2B, STARD9

Column: 41431_2018_126_MOESM2_ESM.xls-Sheet1-GROUP_A
Caption: with data following the diagonal line almost perfectly (regression line coefficient = 0.9938 and R**2**)  Supplementary_Table_2
Genes (349): SYT14, CHSY3, HS6ST3, ZFYVE9, BNC2, NBAS, DLG2, IFT122, FCHSD2, RUNDC3B, THSD7B, CEP89, DIS3L2, KCNK10, BBS9, MGAT4C, ZNF473, FXR1, NRXN1, DGKI, RANBP17, ATRNL1, JUP, TIAM1, C2orf15, LIMS1, RBMS1, TNRC6B, BMPR1B, ATXN10, SYNPR, NALF1, MTMR7, PC, HMCN1, SNX29, GRID2, C12orf42, SLCO1B3, MUC19, GPR137B, SLC24A2, MYZAP, DST, NEK10, PLXNA4, EFCAB3, NCALD, DENND1A, RIMS1, WWOX, OSBPL9, CWF19L2, TPT1, TRIM71, IGF1, YEATS2, ADK, RUFY3, CELF2, RFX3, TAF3, NUDT3, ZNF277, KLF13, MRTFA, MYLK, TNKS, BAZ2B, KIAA1217, OSBPL6, TGM4, NPHP4, RSRC1, ETV6, ANKRD55, CAMKMT, NFASC, AOPEP, GRIN2A, HSD17B4, NREP, ACAP2, NAAA, VPS13A, PRKN, ACOT11, PDE10A, CAGE1, NOL10, CAMK4, DRC9, UNC80, SLC35F4, SRPK2, ZNF544, CHSY1, MEF2C, PTPRQ, ARID4B, ITPR2, XXYLT1, PHACTR2, DDAH1, SRBD1, MBP, ZNF33B, CDH8, ANTXR1, TBXT, STK32B, MYOM1, AAK1, COLEC10, ARSB, SOX2, SLC24A3, FMN2, ASTN2, PTPRT, VPS13B, TENM2, ACAD9, DLGAP1, FAM184B, CDH3, SHANK2, IFIH1, DNM3, NXPH1, PDE1C, DLGAP2, RASGEF1B, LRCH3, OXR1, RUNX1, RAB3B, EMCN, GRIN2B, DAB1, MACF1, GTF2A1L, NCK2, NRG4, RPS10, EIF2B3, CDC42SE2, HPSE2, GPC5, LHCGR, ADAMTS20, KCNIP4, TMEM132C, PDCD6, L3MBTL4, LDLRAD4, ADAMTS9, KYAT3, ELF1, DPYD, PDE1A, ANXA4, USH2A, ARHGAP24, IMMP2L, FYTTD1, JMJD1C, DLGAP4, RFLNA, CNTNAP4, EYA4, USP12, RAP1GDS1, ZNF804A, ANKRD27, ARHGAP17, MMP26, QSOX1, PCDH9, RPS10-NUDT3, M1AP, TPRG1, FAM107B, SLC12A6, SLC35D4, PKN2, CHL1, SPAG16, MPP7, RUBCN, ZNF716, TRIM24, PABPC1, STON1, TMEM117, ATP13A4, TTC17, CACNA1B, JAZF1, FOCAD, TPST1, STK3, PUM1, SGCZ, DIP2C, TSGA10, GPR158, AK5, GRIK4, FOXP2, LMO7, CABLES1, NELL2, SMYD3, CACNB2, NTRK2, EPB41L4A, GCOM1, CDH13, SCO1, ZFYVE26, VRK3, VAV2, CCDC148, THSD4, PLA2G4E, IQCJ, WNK2, ZNF670, CDH9, BACH2, CREB3L2, RAPH1, SLC25A13, SDK2, TSHR, CAPN3, SNTG1, TANC1, SUMF1, LRRTM4, ROR2, MTUS1, PCNX2, SORCS1, MAST4, HCN1, KALRN, CDYL2, VWA8, ANKS1B, SVIL, BASP1, EDEM3, HBE1, IQCJ-SCHIP1, EPB41L3, JAKMIP1, RGS7, ENOX1, PLXND1, KIF1B, IL16, STON1-GTF2A1L, USP24, MAP2K5, VEPH1, STAMBPL1, LRPPRC, FARS2, SORCS3, EML1, EFCAB13, RNF144B, HTR4, MALRD1, SERINC5, KLHL1, TDRD12, FREM1, MARCHF1, FAT3, MYO3B, RYR2, STON2, CNTN4, PRICKLE2, ANO2, TENM4, WDR70, MMP16, HEATR5A, ADARB2, LBH, DNAH14, SYTL2, GALK2, LAMA3, LUZP2, RGS9, FRAS1, NIBAN1, RAD51B, FAM168A, CADM1, SDK1, COL21A1, ARMC9, ITGA9, PRKG1, TBC1D5, AHRR, ZNF236, RAB22A, NAALADL2, POU2F1, HDAC4, ERO1B, ANKRD28, OTUD7A, NFIA, MAGI1, PCNX1, SSBP2, UTRN, MLIP, FSTL5, PRKAR1B, UPP2, UBE4B, VPS53, FAP, GPC6, SORCS2, B3GAT2, CACNA1C, NRDC, C1orf21, EP400, ARHGEF26, CFAP92, MYO5B, STEAP2, KCNT2, COL28A1, AGBL1, SLX9, SCHIP1, POLR2M

Column: 41431_2018_126_MOESM2_ESM.xls-Sheet1-GROUP_B
Caption: with data following the diagonal line almost perfectly (regression line coefficient = 0.9938 and R**2**)  Supplementary_Table_2
Genes (349): CWC27, BMP2K, PHACTR1, DNAH7, RAB28, ATP11A, NADK2, NUMB, DENND5B, LAMA2, SP4, CSMD2, NRG1, ERBB4, GNG12, ODF2L, TMTC2, ARHGAP20, INPP4B, PTPRG, CRIM1, ULK4, SLC35F1, ITPR1, UBE2D3, EXOC6, IL34, FLG, TSPAN9, CEP128, PTPRA, ZNRF3, RAI14, MGRN1, KYNU, TBC1D4, PPP3CA, CERS6, AMZ1, CDH18, NELL1, SPIDR, BANP, ZNF385D, AMOTL1, RPA3, PSG8, GALNTL6, FEZ2, CNTN6, INSR, ITGBL1, ACYP2, MYO6, PPIP5K2, AGBL2, DISC1, RCAN1, PIK3CA, SOX6, SLCO6A1, KCNS3, SEPTIN9, PAPPA2, FAM120B, MITF, PPFIA2, TYR, UBR3, MORC3, CFAP91, GALC, NRIP1, RIMS2, FCRL5, CCDC102B, SLC25A21, CADM2, SHTN1, SEMA6D, GLCCI1, TASP1, PRELID2, PAM, RABGAP1L, DKK2, MAD1L1, COX7B2, VWC2, ATL2, CELF4, AFG2A, NRG3, ESR2, CTNND2, HECW1, ASIC2, DIP2B, DTWD2, SH3RF3, CACNA2D3, SHOC1, PPP3CB, TYW1B, MYO18B, LRBA, HAVCR2, MCTP1, FOXN3, ERC1, SMC6, PLD1, CA10, CPNE4, CCSER1, SIK3, CDH4, PTH2R, RAB2A, GABBR2, DPH6, MCC, FAM184A, MAPKAP1, STARD9, FBXL13, PKHD1, ANXA7, PIGK, CPEB1, FPGT-TNNI3K, B4GALNT3, CTDSPL2, POT1, FNBP4, DCDC1, CHCHD6, ZEB1, DGKB, RB1, NALCN, GNA12, TMCO4, LMF1, SH3PXD2B, UNC13C, ATP8A2, BLOC1S5, DCLK2, DPYSL2, EXOC4, CPVL, GOLM2, PDE11A, BDNF, VPS35L, INTS6, IGSF21, PTPRJ, CLSTN2, SINHCAF, SPIN1, TMPRSS11F, POMP, LDLRAD3, LSAMP, MGAT5, UBAC2, CBFA2T3, NAV2, GPR141, ADAMTS19, CENPE, OC90, ATRN, GRIK2, DPP10, NR2F2, DPYS, CFAP299, NECTIN3, CLTCL1, CHRM3, SH3D19, BIRC6, UBR1, DNER, CCDC91, ANO3, RARB, ASAP1, TRMT44, GRIA4, BANK1, NOX5, SEMA3A, GABRG1, NIFK, ACSS3, WDR72, SSH1, PDE4D, MICU1, ERICH1, FOXP1, WDR75, DAAM1, STPG2, GRM7, GALNT17, SLC9D1, BTBD9, RFX2, NRXN3, FGF14, SLC8A1, GALNT2, KCNE1, XPO4, LRRC9, DIO2, NPSR1, P4HA1, EIF2B5, GNG4, MAGI2, ARHGAP15, KCNH7, BTNL2, CELF1, CACHD1, EPHB1, PRKCA, PDE3A, OR11A1, PAWR, NCKAP5, VOPP1, LRCH1, LRP1B, NEK11, CCNT2, FAR2, HLA-DQB1, LRRK2, ARFIP1, USP37, COMMD10, GRM5, COL25A1, WWP2, FBXW8, USP54, MYO16, PATJ, GLRB, TRPS1, EPS15, ANKRD44, VPS41, ZFAND3, TMEM132B, KIF20B, OPCML, FGGY, MRPS22, DLGAP2, PPP1R9A, ARHGAP11B, FUT8, ACBD5, RUBCNL, ADAM12, RTN1, ADAMTSL1, MICAL2, TWIST1, KRABD1, FBLN2, SLC39A12, IQSEC3, RIMKLB, ABLIM2, SPAG6, STX18, CSMD1, NEGR1, VAV3, ARHGEF18, PDSS2, UNC79, MCU, TTBK2, MANBA, CDKN2B, UBA6, NCOA1, LRRC4C, DCC, MYO1D, DDX10, FHIP1A, LMCD1, EYS, FLNB, FGF12, AUTS2, FILIP1, TSNARE1, ACBD6, TXNDC5, GAS7, GNG2, TPK1, KIF13A, ZFHX4, SWAP70, EEF1E1, KCNE4, PCNT, SGCD, MAN1C1, FPGT, GRID1, ZPBP, HSD17B2, TNNI3K, PTPRD, ATM, SLC22A15, BTBD7, SCTR, EYA3, PPP1R3A, ENTREP2, RAPGEF5, CDH23, SNTG2, BLK, EPDR1, CCDC88A, DYSF, SCN1A, KDM5A, DENND2A, DTD1, ATR, RBFOX1, PTPRM
